Source: Rummagene, which extracts columns of genes from supplementary tables. Genes are given as human symbols even where the study used another organism, and not in the table's order.

Genes (7): C6orf47, MSH5, PRB3, CLIC1, GPANK1, WHR1, BAG6
Column: main.nxml--ID
Caption: method, while the others were selected from farmers' varieties using the pure selection method (**Table 1**)  List of genetic materials used for the studyG1G2G3G4G5G6G7G8G9G10G11G12

Paper: PMC9280582
